Paper: PMC3855290
Gene lists read by software from the paper's tables and supplementary files (Rummagene). Names were converted to human gene symbols, whatever the organism studied; row order is not kept.

Column: pone.0081520.s004.doc-0-Gene
Caption: were submitted to the KEGG database. The 97 genes were located in 50 pathways (**Table S4**)  Genes in pathways. Pathway information was obtained from http://www.genome.jp/kegg/.(DOC)  Click here for additional data file
Genes (25): WNT3, BMPR1A, SOCS3, PGS1, CHRM3, PIGM, MRPS7, PLA2G10, FPGT, STMN1, EFTUD2, XYLT2, IL21R, UBE2I, PDPK1, EIF2AK1, PARN, SAR1B, TOB1, GGA3, GOSR2, TK1, CXCL14, PIK3CA, GRB2

Column: pone.0081520.s003.doc-0-Gene_symbol
Caption: regions are listed in Table 4. Information on protein coding genes is listed in **Table S3**  Information on protein coding genes. The information was obtained from http://www.genatlas.org/.(DOC)  Click here for additional data file
Genes (86): MACROH2A1, P4HB, RGMA, PLA2G10, STMN1, SAR1B, TNNI3K, RGS7, WNT3, ST8SIA2, CAMLG, SOCS3, VGLL2, CCZ1, PDPK1, TENT5A, IMPG1, MEAF6, TK1, GIPR, KCTD2, EIF2AK1, CCDC43, PLD5, PITX1, CYTH1, PARN, ARHGDIA, NSF, GGA3, LHX8, PCYT2, CXCL14, XYLT2, SLC16A7, PAQR7, SNX14, CD300A, ANKRD40, MAFG, LRRC59, POU3F1, PCBD2, UBE2I, SUMO2, NUP85, GRB2, OCM, MRPS7, GABRG2, PGS1, CHRM3, PTPRU, SNCG, NTRK3, PIGM, CDC50A, ROS1, OPN4, RRAGC, FPGT, LITAF, GOSR2, LUC7L3, OTOR, IL21R, GJC1, TOB1, MYO6, TIMP2, NME1, SYNCRIP, CRYZ, PIK3CA, BMPR1A, JPT1, TBX18, MFN1, EFTUD2, GABRA1, DDX1, MTF1, CANT1, SGF29, NEUROG1, WAPL
